Gene lists read by software from the paper's tables and supplementary files (Rummagene). Names were converted to human gene symbols, whatever the organism studied; row order is not kept.

Genes (22): ATOX1, EGLN2, FTL, GLRX, GLRX2, GPX4, GSR, HMOX2, MGST1, MSRA, NDUFA6, NDUFS2, NQO1, PFKP, PRDX2, PRDX6, SBNO2, SOD1, SOD2, SRXN1, STK25, TXNRD1
Column: 13062_2026_887_MOESM3_ESM.xlsx-Table_S3-Table_S3_List_of_genes_in_HALLMARK_REACTIVE_OXYGEN_SPECIES_PATHWAY_which_are_significantly_correlated_with_MLKL_expression

Genes (327): ABCC1, ABCC5, ABHD12, ACO1, ACOT1, ACSF2, ACSL1, ACSL3, ACSL4, ACVR1B, ADAM23, ADAMTS13, ADIPOQ, AIFM2, AKR1C1, AKR1C2, AKR1C3, ALDH3A2, ALOX12, ALOX12B, ALOX15, ALOX15B, ALOX5, ALOXE3, ANO6, AR, ARF6, ASAH2, ATF2, ATF3, ATF4, ATG13, ATG16L1, ATG3, ATG4D, ATG5, ATG7, ATM, ATP5MC3, BACH1, BAP1, BCAT2, BECN1, BEX1, BID, BMAL1, BRD4, BRD7, CA9, CAMKK2, CARS1, CAV1, CBS, CCDC6, CD44, CDC25A, CDH1, CDKN1A, CDKN2A, CDO1, CFL1, CGAS, CHAC1, CHMP1A, CHMP5, CHMP6, CIRBP, CISD1, CISD2, CISD3, CLTRN, COPZ1, COX4I2, CP, CPEB1, CS, CYBB, CYGB, DAZAP1, DDR2, DECR1, DHODH, DLD, DNAJB6, DPEP1, DPP4, DUOX1, DUOX2, ECH1, EGFR, EGLN2, EGR1, ELAVL1, EMC2, ENO3, ENPP2, EPAS1, ETV4, EZH2, FABP4, FADS2, FANCD2, FBXW7, FGF21, FH, FLT3, FOXO4, FTH1, FTL, FTMT, FXN, FZD7, G6PD, GABARAPL1, GABARAPL2, GALNT14, GCH1, GCLC, GDF15, GJA1, GLRX5, GLS2, GOT1, GPX4, GSK3B, GSTM1, GSTZ1, HCAR1, HDDC3, HELLS, HIF1A, HILPDA, HMGB1, HMOX1, HRAS, HSF1, HSPA5, HSPB1, IDH1, IDH2, IDO1, IFNA1, IFNA10, IFNA13, IFNA14, IFNA16, IFNA17, IFNA2, IFNA21, IFNA4, IFNA5, IFNA6, IFNA7, IFNA8, IFNG, IL6, IREB2, ISCU, KDM3B, KDM4A, KDM5A, KDM5C, KDM6B, KEAP1, KIF20A, KLF2, KLHDC3, KMT2D, KRAS, LAMP2, LCN2, LGMN, LIFR, LONP1, LPCAT3, LPIN1, MAP1LC3A, MAP3K11, MAP3K14, MAPK1, MAPK14, MAPK3, MAPK8, MAPK9, MARCHF5, MDM2, MDM4, MEF2C, METTL14, MFN2, MGST1, MIB1, MIB2, MICU1, MIOX, MPC1, MS4A15, MT1G, MTDH, MTF1, MTOR, MUC1, MYB, MYCN, NCOA4, NDRG1, NEDD4, NEDD4L, NF2, NFE2L2, NFS1, NOS2, NOX1, NOX3, NOX4, NOX5, NQO1, NRAS, NUPR1, OTUB1, PANX1, PANX2, PAQR3, PARK7, PDK4, PDSS2, PEBP1, PEDS1, PGD, PGRMC1, PHKG2, PIEZO1, PIK3CA, PIR, PLA2G6, PML, PPARA, PPARD, PPARG, PPP1R13L, PRDX6, PRKAA1, PRKAA2, PRKCA, PROK2, PROM2, PTPN18, PTPN6, QSOX1, RARRES2, RB1, RBMS1, RELA, RNF113A, RPL8, RRM2, SAT1, SCD, SCP2, SENP1, SESN2, SIAH2, SIRT1, SIRT2, SIRT3, SIRT6, SLC11A2, SLC1A5, SLC25A28, SLC38A1, SLC39A7, SLC3A2, SLC40A1, SLC7A11, SMG9, SMPD1, SNCA, SNX4, SNX5, SOCS1, SOX2, SQSTM1, SRC, SREBF1, SREBF2, SRSF9, STAT3, STING1, STK11, SUV39H1, TAFAZZIN, TERT, TF, TFAM, TFAP2A, TFR2, TFRC, TGFB1, TGFBR1, TIMP1, TLR4, TNFAIP3, TOR2A, TP53, TP63, TRIB2, TRIM21, TRIM26, TRIM46, TSC1, TXN, TYRO3, ULK1, ULK2, USP11, USP35, VCP, VDAC2, VDR, WIPI1, WIPI2, WWTR1, YAP1, YTHDC2, YY1AP1, ZEB1, ZFP36
Column: 13062_2026_887_MOESM3_ESM.xlsx-Table_S5-Unnamed_3

Paper: PMC13621733
